Source: Rummagene, which extracts columns of genes from supplementary tables. Genes are given as human symbols even where the study used another organism, and not in the table's order.

Genes (9): ADAM10 ADAM12 ADAM15 ADAM17 ADAM19 ADAM28 ADAM33 ADAM8 ADAM9
Column: 12885_2018_4294_MOESM1_ESM.docx-0-Gene_Symbol
Caption: these ADAMs and those of the internal control, GAPDH, are listed in Additional file **1**  Table S1. Primers of selected genes involved in this study. The detailed information of the primers of selected ADAMs in this study. (DOCX 14 kb)

Paper: PMC5960197
